Paper: PMC10744231
Source: Rummagene, which extracts columns of genes from supplementary tables. Genes are given as human symbols even where the study used another organism, and not in the table's order.

Column: ijms-24-17389.nxml--Target
Caption: analysis of the parameters of the drug pair–periodontitis target of Asarum–Angelica is shown in **Table 3**  Parameters characterizing the nodes of the network of the main active ingredients of the Asarum–Angelica drug pair on the targets of periodontitisPTGS2BCL2AKT1CASP3BAXRELATGFB1TNFRXRAPTGS1SCN5ANOS3NOS2
Genes (13): AKT1, BAX, BCL2, CASP3, NOS2, NOS3, PTGS1, PTGS2, RELA, RXRA, SCN5A, TGFB1, TNF
